Paper: PMC12412463
Gene lists read by software from the paper's tables and supplementary files (Rummagene). Names were converted to human gene symbols, whatever the organism studied; row order is not kept.

Column: ADVS-12-e00233-s002.xlsx-Stress_Granules-Unnamed_3
Genes (281): STAT1 USP3 XRN2 PTGES3 TRIM56 UTP18 SUGT1 PPIG TRIM71 OTUD4 SIRT6 YARS1 PRDX4 NUP98 HTT PARK7 RPS2 GOLGA2 HDAC6 FAU EIF4G1 RAB1A EIF2B1 N4BP2 DNAJC7 KIF1B EIF3E FBL RPS9 HSPA2 MEX3D UPF3B EIF2AK2 MYO6 TPT1 EIF4G3 TRAF2 CCT8L2 USP6 NOP58 RUFY3 GSPT2 CHAF1A ATP6V1G1 CSE1L UBE2M VBP1 PTK2 KPNA1 CNOT4 DDX21 PARN EIF4H RPL37 EIF2AK1 PABPC4 RPS3 KPNA4 IPO7 CLPP EIF2S3 CTTN EIF4E2 TNRC6C EP300 EIF3J HSPD1 KPNA3 GSPT1 TOMM34 SRP14 CSNK2A1 OGT ATAD3A RNF32 ASCC3 HSPA8 DHX57 RACK1 RAD23B EIF2A EIF2S2 RANBP3 KRAS DTX3L NUP153 CDK1 EIF3A DNAJC8 NPM1 AIMP2 GNB2 EIF1 HSPB1 NKRF SMU1 UBAP2L MEX3B EIF4E RPSA NUP205 UBA52 HSP90AA1 UPF3A ADRB2 PHB2 UBE2I TRIM3 CDK2 HSP90AB1 ASCC1 CHCHD3 EIF4G2 RPTOR RPS24 EIF3G PDCD6IP ACBD5 SPCS2 EIF3B RPS11 PABPC1L2A HSPA9 RBBP4 RANGAP1 SRP68 RPS6 RPL10 EIF3M GIGYF1 SUPT6H COPB2 MAPK8 RPS18 BAG3 NXF1 ZNF598 ILF2 TRIM21 UBL5 PRDX6 PRKAA2 RPL32 TNPO2 GIGYF2 RGPD3 KPNA6 RNF25 RPL11 NUP50 RCC1 CTSC SRP9 NUP88 RC3H2 EIF3K TNPO1 TRIM2 ERP44 PGAM5 PABPC5 MEX3C EIF3C CCT6A TSC1 OBI1 USP11 SRP72 RAN EWSR1 EIF4A2 HSPA5 MAGEA4 ATG3 MAGED1 UBXN4 TUFM KPNA5 RNF214 RAB2A ANP32E DDX3X EIF3L UPF1 TRIM25 GLE1 PABPC3 DKC1 UPF2 EIF2AK3 STIP1 NUCLEOLIN C9orf72 RNF114 VCP CHAF1B DNAJA4 UBAP2 IPO8 MEX3A CDC37 DUSP12 NUDC PRDX1 PFDN4 EIF3I RPL3 RPS21 MAP1LC3A RPS19 PDIA3 SQSTM1 NEDD8 RPL5 KPNB1 HSPA4 CIP2A USP5 TAF15 EIF3D EEF2 IGF2BP1 RALB EIF5A2 SEC23A FUS BAG4 HSPB8 GABARAPL2 EEF1G PELO EIF4EBP1 IBTK MARS1 PABPC1 HSF1 ALG13 CALR3 EIF4A1 MTOR CHORDC1 EIF2S1 ILF3 DDX3Y TDRD3 SEC24C EIF5 NOSIP RIGI BCCIP EIF5B EIF5AL1 CALR ETF1 DZIP3 SMN1 SPATS2L TCP1 CRYAA ELAVL1 SPATS2 UBQLN2 RPL3L MKRN2 SECISBP2 KEAP1 P4HB AHSA1 USP10 PWP1 NFX1 DDX5 UBL4A EIF3F EIF4B KPNA2 NSFL1C EIF3H BCLAF1 PSMD2 RC3H1

Column: ADVS-12-e00233-s002.xlsx-Nucleolus-Unnamed_3
Genes (396): MCTS1 RAB1B UBE2N ISG20L2 TOMM40L SKP1 ANP32E TOMM40 TPR ATP6V1G1 CACYBP DHX29 YME1L1 RBBP6 COPS2 NOC4L NOP14 SENP3 RPSA DHX15 PRPF8 LLPH DNAJC8 CALR RPL5 UHRF1 BCCIP RAB2A SRP72 MTX3 PSMB2 COPA HSPA4 RRS1 XRN2 TIMM9 EIF5B NOL6 AHCTF1 COPZ1 CCNB1 RPL37 RARS1 USP5 CCT2 TUFM VDAC1 RPL18A RRP8 KPNA3 SEC61B PNO1 LONP1 TRMT112 P4HB PPIH MRTO4 DARS1 RPL9 EIF6 PICALM EWSR1 LRRK2 RPL24 RING1 USP13 ARL8B SNU13 PHB1 RCC1 MARS1 MINDY3 PWP1 RPL13 EEF1E1 SLC25A5 CSNK1D RPL32 TSFM EEF1A2 RPS8 RPF2 TBL3 GARS1 ELOA RPS7 YAF2 RPS15 SAR1A RPS16 HSP90AB1 NOP56 ARL8A RAB7A RPL31 RAN RPN2 RPL10A NUDC ETF1 CCT6B SPATS2L WDR18 RFC1 PPIF EEF1D RPL10 NOB1 RCL1 TARS3 DKC1 RPS28 PPIA DNAJB13 SH3GLB1 SPTY2D1 SBDS RPL35A SERPINH1 PRDX1 RPS24 CAND1 RPS18 SUGT1 DDX21 RPS2 ATRX HSPA1L GAR1 DNAJB1 RNF213 RRP36 ATP5IF1 RSL24D1 NKRF CDK2 CCT4 RPL28 PDIA3 RPL7L1 RAB8B SRP19 PABPC3 RNF20 XPO5 RPL36 USP36 RRP7A DNAJB5 DDOST NPM2 NUP155 MPHOSPH10 AATF CISD2 PPIB MCM2 TSR1 FCF1 RPL6 HSPA9 RAB1A RPS19 SRP14 RPLP2 NOP2 YARS1 RPL23A DDB1 EMG1 PABPC4 PFDN6 HSPA6 RPL8 RPL7 RPL14 COPZ2 PDIA6 COPB1 DIS3 BZW1 RPL27A GRWD1 UBC EEF1B2 NLE1 GCN1 HSPB1 KPNA4 SKIC8 PMPCB DENR WDR75 WDR3 RPS27A EIF3E SEC23A EDF1 NOL10 LMNB1 PSMC3 MAP2K1 EIF1AY DRG2 VCP SRP9 PFDN5 GRPEL1 VARS1 EIF3K CCT8 RRP9 TEX10 AFG3L2 RPS9 DNAJB4 IMP3 UTP6 TIMM23 PES1 NGDN RPL26 WDR12 DNAJC11 UTP14A DIMT1 EXOSC10 RPL4 PSMB3 FARSB RPS17 PRPF19 NSMCE3 NHP2 TIMM8A CUL3 PSMD13 RPL23 RPS12 SLC25A4 HSPA2 RPL11 TRIM28 PELO HSPH1 EIF2AK2 RBBP4 MTX1 STIP1 PGK1 KARS1 PSMA4 RPS4X FUS RPL26L1 TRIM41 HYOU1 DDX27 NAP1L1 PSMB10 RPL15 CAND2 ILF2 NOP53 NMD3 ATM PPIAL4A C9orf72 TIMM44 CSNK1A1 UTP4 SAR1B HLTF SEC23B HSPA8 WDR43 RPS6 SRP68 RANBP6 HSP90AA1 IMP4 CLPP SET PSMA7 IPO4 UTP18 SUMO1 LRRK1 RPL29 PELP1 TAF15 EIF2S2 UPF3A PARN PDIA2 RPL3 KPNB1 RAB11A PSMA5 PHB2 HSPE1 BOP1 RPL17 SSRP1 HSPA5 RAE1 SUPT16H PSMA8 PWP2 UHRF2 NOSIP GANAB HMGB1 FBL HSPA4L KDM2A CSNK2A2 RPS11 NPM3 PABPC1 DNAJA1 RPL21 MTX2 DDX5 EIF1AX IPO5 NSUN5 CUL4B NUCLEOLIN ATP6V1G2 NOP10 RBBP7 EEF1A1 BMS1 CCT6A EIF5A2 EEF1G CDK1 ATAD3A CCT7 NUP210 DDX3X ILF3 RRP12 UPF3B RPL12 XPO1 RPL7A NOP58 CCT5 BUD23 GNL2 TARS1 EEF2 RPL35 RNF40 PSMD6 YWHAE HEATR1 RPL19 EIF2S3 HSPD1 SPCS2 NUP205 RPS23 RPL22 RPS5 RPS3 RPS3A RPL34 USP39 RPS14 TIMM13 CSNK2A1 RPS13 DCAF13 GTPBP4 TIMM8B EIF2B4 BZW2 WDR36 CSE1L EIF4A1 NOL11 RPS25 PABPC1L NAT10 EIF2S1 EIF2A NPM1 NSMCE1 RPS27 KPNA2 GRPEL2 ELAVL1 BYSL

Column: ADVS-12-e00233-s002.xlsx-P-body-Unnamed_3
Genes (96): ILF2 HAX1 RC3H2 ZNF598 RPL10 NOL6 ASCC3 TNRC6C GIGYF2 PDCD6IP NOP53 UBAP2 EIF4E2 RPS4X DDX21 KIF1B BTRC CHAF1B DZIP3 RPS3 OBI1 XRN2 HSP90AB1 ATAD3A LMNB1 NOP58 USP22 PABPC4 FUS UBA2 ETF1 ALG13 PES1 MAPK8 SLC25A5 DRD3 MAGED1 GTPBP4 MYO6 HSPB1 N4BP2 DDX27 RPS16 IGF2BP1 KAT5 NKRF SUGT1 RPL32 RPL26 DDX3X SECISBP2 MEX3A HSPA2 DHX57 UPF1 RPL5 IBTK RPS27A PARK7 EIF4E CTSC OTUD4 MEX3D GLE1 SUPT6H TRAF6 UBAP2L RPL37 USP10 FAU MEX3B TRAF3IP2 ASCC1 DHX15 ILF3 TRIM56 TDRD3 TNPO2 RANBP2 PABPC1 EIF4G2 MKRN2 CNOT4 RPF2 RPS21 ELAVL1 FBL RC3H1 FBXW11 RPL11 UBA52 EIF3B NFX1 RPSA SMN1 NOP56

Column: ADVS-12-e00233-s002.xlsx-PSD-Unnamed_3
Genes (316): RPN1 XPO1 CCT7 CSNK2A1 PPIA STAT1 UBC CDK5 PABPC4 RAC1 FKBP1B CYLD RPL8 EMC2 LAMTOR1 PARK7 MARK2 FBXO2 ARF1 TPP1 MAPK3 CCT4 SEC13 HSPB1 PSMC1 PPIL1 RAB21 WDR48 CAND2 BAG3 EEF1A2 PSMB6 RTN3 HTT PABPC1 TBCB DNAJA3 CRYAB RPS11 PTK2 TIMM50 HSPA6 COPG1 MAPK1 CHCHD6 VPS11 EXOC5 RPL35 AGK SARS1 CCT8 PRKACB RPL23A MOGS HSPA4 SIRT2 FARSA HSPA9 EMC1 TRAP1 CCT2 VPS39 HSPA1L EIF4G1 CSE1L CSNK1D C1QBP UBL4A TXNL1 PAM16 SRPRA YWHAE EEF1D USP9X IPO5 DNM2 EIF4A2 PRDX6 TOMM40L DNAJC11 DNAJC19 MFN2 LRSAM1 RAB1A VPS16 YWHAG STX12 CCT6A RPL30 EMC4 RPL10A ATL2 RPS13 RPL3 CCT5 DNAJC6 TRIM2 EXOC6 ATP6V0D1 ATP6V1E1 HSPD1 RARS1 MYO6 DNAJB6 YARS1 DDX3X PGK1 STIP1 EIF2AK2 ATP6V1A PDIA3 NOMO2 VPS8 RPS15A RANGAP1 PRKAR2B TBC1D17 NUDCD2 EXOC3 ACBD5 GPSM1 NIPSNAP1 NAP1L4 UBE2M CHMP1A TNPO1 YWHAZ MTDH LRPPRC EIF2S1 PDIA6 NRAS GFAP GSK3B RPL36 EEF1A1 PPIB RBX1 PRDX1 ERLIN1 PYGB SEC24C VPS4A VAMP3 FKBP4 RPS5 LGALS8 VCP TRAPPC3 QARS1 ATP6V0A1 SACS HSPB8 CHCHD3 RPL9 APOOL STX7 USP15 RPS19 UPF1 SAMM50 DNAJA1 SBF2 EEF2 MTX1 EXOC1 BAG5 CSNK2A2 MARS1 PSMD2 PRKAR2A RAB5B SNX4 EXOC4 HSP90AA1 RAB4B ATP6V1H PDCD6IP SAR1A XPO7 RAB5A TUFM HSPA4L MAP2K2 DNAJB4 NIPSNAP2 RPS3 MINDY4 BSG RPL24 IARS1 IPO7 GABARAPL2 IMMT RAB7A TOLLIP TOMM20 EXOC6B SVIP KARS1 RPSA TSC2 TRIM3 CALCOCO1 NSFL1C TSG101 USP5 DAD1 BRSK1 CDK5RAP3 CLU PHB1 HSPA2 PEA15 DNAJB1 DNAJC13 AARS1 WDR91 MAP2K1 ATAD1 SLC25A4 RPS14 HSPA12A PSMD14 TBCD HSPA5 VAPA VPS33A ERLIN2 UBR4 RPS27 VAC14 RPL4 RPS16 AIP ANKFY1 KIF1B TOMM34 PRKAR1A SRPRB RPL7A SLC25A5 CAND1 FKBP8 RPL13 CCT6B RPL14 KPNA1 DARS1 TCP1 PSMD11 HSPH1 CAMKK2 OPA1 AHSA1 RPN2 OGT ATP6V1D VCPIP1 CACYBP RUFY3 UBXN6 ATP6V1G1 DNM1L GNAI3 PPID CCT3 HSPA8 SEC31A LONP1 CHMP4B STUB1 FKBP15 ARCN1 PLD3 TBK1 VDAC1 SEC23A AFG3L2 DNAJB2 ATP6V1G2 MARK1 HACD3 RPLP0 FARSB UFL1 COPA VAPB HECW1 KIF5B UBE4A MAP1LC3A DDRGK1 EXOC7 ATP6V1C1 RPL6 GAK KRAS VPS18 UBE3C KPNB1 RAB8B MYCBP2 UCHL1 ATP6V1B2 USP14 RPL38 HECW2 TOMM70 SRC RAB1B DNAJA2 EPRS1 EXOC8 PHB2 EXOC2

Column: ADVS-12-e00233-s002.xlsx-PML_NB-Unnamed_3
Genes (42): EP300 ASF1A HSPA5 PSMB5 SUMO3 XPO1 PJA1 AKT1S1 ZCCHC12 RNF4 HIRA TOPORS MYB PIAS2 MDM2 RNF40 PML BTRC RNF168 CACUL1 ZNF451 ASF1B RPL36AL RNF111 HIPK2 TRIB3 TP73 BCL2 UBE2I SUMO1 DDIT4 NFE2L2 ATRX BRCA1 DAXX FOSL2 RNF8 TP53 SUMO2 KPNB1 CREBBP ZMYM2

Column: ADVS-12-e00233-s002.xlsx-Centrosome-Unnamed_3
Genes (142): CDC27 VAC14 MAPK1 UBA52 CCNB1 PDCD6IP HSP90AA1 BLOC1S2 MAPK3 RNF19A MARK4 PRKAR2B COPS8 DNM2 SIRT2 MAP1S UXT CCDC88A SMURF2 ANAPC1 CDK5RAP3 IFT88 KPNB1 TSG101 BARD1 ZFYVE26 CDK2 NEURL4 ANAPC10 TSC1 GSK3A EWSR1 PSMD3 COPS4 BRSK1 CHMP3 COPS2 PPP1R11 SPHK2 CTTN FNIP1 KATNB1 PRKCQ NUP85 TSC2 CRYAB TOPORS MAPK8 HSPA8 PRKAA1 HERC2 PML PRKD1 PRKN COPS3 CCNF MAP2K2 BIRC5 CHUK PSMD1 GPS1 PPARA CSNK1D HTT XPO1 DNAAF4 S100A1 PSME2 STK3 HAP1 MDM2 USP2 BRCA1 COPS5 LATS2 PSMD4 MKKS CSNK2A1 SKP1 LATS1 TCP1 PIK3CA STX8 STAT3 MAEA TRIM22 CDC20 UBE3A IKBKB PLK1 PSMD2 RAN YWHAE PAFAH1B1 ECPAS HSPA9 RANBP9 TBCD IKBKG HSF1 SIK2 PSME1 SCYL1 COPS7A ATM POC1B CDK1 USP33 PSMC5 PRKAR2A DCAF12 LAMTOR5 NHLRC1 GNAI3 FZR1 PTEN YPEL5 CSNK1A1 TBCC PIK3R2 COPS7B HUNK NPM1 CSNK2A2 TP53 DAPK3 YWHAG FEZ1 COPS6 UBXN6 UTP6 HSPA2 MIB1 CDC16 PTK2 NUP160 DTL SOCS1 MAP2K1 AURKA USP21 EIF4EBP1

Column: ADVS-12-e00233-s002.xlsx-Nuclear_Speckle-Unnamed_3
Genes (24): IVNS1ABP PPIG DNAJC17 CDK1 ILF3 XPO1 HIPK2 PSMA3 SF3A1 RNF151 PRPF8 STAT3 FUS HSPA6 ILF2 SUMO1 NXF1 HSPH1 FBXL18 GSK3B PRPF19 HIF1A CSNK1A1 DNAJB1
